Paper: PMC6739105 (part 10 of 20)
Gene lists read by software from the paper's tables and supplementary files (Rummagene). Names were converted to human gene symbols, whatever the organism studied; row order is not kept.

Column: aau4139_Table_S2.xlsx-CMCFinalOut-Unnamed_77
Caption: Table S2
Genes (711): A2M, ABCB8, ABCD2, ABCG1, ABL2, ABLIM2, ACTR1A, ADARB1, AFDN, AGRN, AIFM1, AKAP5, AKIRIN1, AKR1C3, AKTIP, ALKBH6, AMER2, AMN1, ANAPC1, ANKAR, ANKRD11, ANKRD13B, ANKRD17, ANKRD35, ANXA6, AP1G1, AP2M1, AP3M1, AP3S2, AP5Z1, API5, ARAP1, ARF1, ARFGEF2, ARHGAP12, ARHGDIG, ARL8B, ARNT2, ARPIN, ARSK, ASAP2, ASXL1, ATG3, ATL1, ATMIN, ATP1A1, ATP5PO, ATP6AP2, ATP6V0E2, ATP6V1B2, ATP6V1G2, ATRAID, ATXN7L3B, AZGP1, B3GALNT1, B4GAT1, BCAP31, BCOR, BDH2, BDNF, BLOC1S2, BMPR2, BOK, BORCS6, BORCS8, BRD2, BRD3OS, BRMS1, BRWD3, C19orf47, C1S, C1orf122, C3orf38, C3orf70, C4orf46, CACNB4, CADM2, CALN1, CAMTA1, CAPS2, CARNS1, CASKIN1, CCDC14, CCDC66, CCDC7, CCDC85C, CCNL2, CD2BP2, CD55, CDYL, CEP120, CEP43, CERKL, CERS6, CES4A, CFAP36, CFAP91, CHIC1, CHID1, CHML, CHMP1B, CHRNB2, CHST2, CIBAR1, CIPC, CLASP2, CLIC1, CLIC4, CLSTN1, CMTM4, CNBP, CNIH2, CNP, COA5, COG3, COL15A1, COMMD7, COMMD8, COPRS, COPS8, COX14, COX5A, CPT2, CRELD2, CRK, CRTAP, CRYZL1, CTDSP2, CTPS1, CTXN2, CUEDC1, CXXC5, CYB5A, DAPK1, DAZAP2, DCHS2, DCLK2, DCP2, DCUN1D2, DDAH2, DDIT3, DDN, DDX3X, DDX42, DEGS1, DENND11, DENND2C, DENND4A, DENND5A, DENND5B, DENND6B, DFFA, DHRS3, DHX36, DMD, DNAJB14, DNER, DNHD1, DOCK1, DOK6, DPCD, DPH6, DPYD, DSCAM, DSEL, DVL3, DYNC2H1, DYNLL2, ECI1, EDC3, EIF2AK3, EIF4A2, EIF4EBP2, ENOX2, ERICH3, EVL, EWSR1, EXD3, EXOC6B, EXTL2, F11R, F8, FADS3, FADS6, FAM167A, FAM217B, FAM219B, FAM220A, FAM228B, FAM229B, FAM81A, FASTKD5, FBXO17, FBXO45, FBXW5, FCSK, FIBIN, FMN1, FMNL1, FNDC9, FOXJ3, FOXK1, FRRS1L, FTH1, FZD4, GABARAP, GABRA5, GALNT1, GALNT11, GALNT17, GANC, GAS1, GATAD1, GATM, GDI1, GEMIN6, GGPS1, GHITM, GK3, GLS2, GLTPD2, GNB2, GNG7, GOLGA2, GOLGB1, GOLM2, GPHN, GPR137C, GPR162, GPR85, GPRASP2, GPRIN3, GPX4, GRAMD2B, GREB1L, GRK2, GSTA4, GTF3C6, GVQW3, H1-10, H2AC6, H4C8, HAUS7, HCN1, HDAC3, HDHD2, HERC5, HILPDA, HIPK1, HLA-DOA, HLCS, HMGB1, HNRNPA0, HOPX, HR, HS3ST5, HSPB3, HTT, IARS1, IFT70A, IGF2R, IGFBP6, IL1RAP, IMPDH2, INPP5F, INSYN1, INTU, IP6K3, IPO9, IRAK1, ISLR2, IWS1, JAKMIP2, JPH3, JPT1, KBTBD11, KBTBD2, KCNA2, KCNH8, KCNIP1, KCNJ11, KCNJ12, KCNJ9, KCNK9, KCNMB2, KCNQ3, KCTD13, KCTD6, KIAA2012, KICS2, KIF5C, KLHL25, KLHL9, KMT5A, KNDC1, LARP1, LBH, LCMT1, LDLRAD4, LHFPL6, LMTK1, LRFN2, LRFN4, LRRC4C, LRRC73, LRRC8D, LRTM2, LSM1, LYNX1, MAK16, MAN1A2, MAN2A2, MAOA, MAP2K1, MAP3K5, MAP6D1, MAP7D2, MCRIP1, MCTS1, MEAF6, MECP2, MEGF11, MEPCE, MEX3B, MFAP3L, MFF, MFN1, MGAT5, MIB2, MICOS10, MIER1, MIF, MIMS1, MOB2, MORN2, MOSMO, MPDU1, MRPL16, MRPL20, MRPL33, MRPL49, MYADM, MYO18A, MYO5A, MYORG, MZT1, NACC1, NADK2, NAP1L1, NAPEPLD, NASP, NAXE, NCOA5, NCR3LG1, NDUFB1, NDUFV1, NELFB, NEURL4, NF1, NFXL1, NHSL2, NIPSNAP3B, NLGN3, NMT1, NOC2L, NOL4L, NOP9, NPM1, NPM2, NPTN, NRG1, NRG3, NRIP1, NSA2, NSD3, NSG2, NTAN1, NUP58, NUPR1, OGDHL, OPCML, OTUD6B, OXA1L, P4HB, PABPC5, PACSIN3, PARVA, PATL1, PCBD1, PCBP2, PCDH18, PCF11, PCGF5, PCMTD1, PCMTD2, PCSK1, PCYT1A, PDCD6IP, PDE7A, PDHB, PDLIM2, PDPK1, PEG10, PEX2, PEX26, PGAP1, PGRMC2, PHF8, PHLDA3, PHYHIPL, PI4KA, PIRT, PITPNA, PITPNC1, PJA2, PKDCC, PKIA, PLB1, PLCB1, PLEKHA2, PLEKHG5, PLEKHM3, PLIN2, PLPP6, PLPP7, PLXDC1, PLXNB3, PMF1, PNPT1, PNRC2, POLR1C, POLR2A, PPME1, PPP1CC, PPP2R2A, PPTC7, PRAF2, PRCD, PREB, PRKCE, PRKDC, PRPF18, PRPF4, PRRC2A, PSAP, PSENEN, PSIP1, PSMD12, PSMD2, PTEN, PTGR3, PTP4A2, PTPN11, PTPRO, PUF60, PYGO2, R3HDM2, RAB37, RAB4A, RABL6, RAD17, RAD23A, RALB, RALGAPA1, RAP2B, RASGEF1A, RBM10, RCC1, REEP3, RELL1, RFX7, RIMOC1, RLBP1, RMI1, RNF152, RNF169, RNF181, RNF25, RNF5, ROBO2, RPL13, RPL36A, RPL41, RPN1, RPP30, RPS21, RPS27L, RSPRY1, RSRC1, RTL10, RYR2, RYR3, S100A6, SAMD12, SAMD5, SCAMP5, SDC2, SDC3, SDHD, SELENOF, SELENOH, SELENOT, SENP3, SEPTIN10, SEPTIN5, SEPTIN8, SEPTIN9, SERPINI1, SETD2, SETD3, SETD7, SF3A3, SF3B3, SFXN4, SGCB, SGSH, SH2B1, SH2D5, SHC4, SHISA6, SIPA1L1, SLA, SLC16A14, SLC22A25, SLC25A18, SLC25A29, SLC25A42, SLC25A46, SLC25A6, SLC2A12, SLC2A13, SLC38A9, SLC39A13, SLC43A2, SLC48A1, SLC6A17, SLC71A1, SLC9A6, SLMAP, SMC5, SMIM10L2A, SMIM10L2B, SMIM20, SMIM29, SND1, SNIP1, SNRNP25, SOCS3, SOCS5, SP3, SPHKAP, SPIDR, SPRYD3, SPTBN2, SPTBN4, SPTSSA, SPTSSB, SRGAP3, SRP14, SRP72, SRSF1, SSNA1, STK32C, STMN3, STRBP, STX18, STYX, SUCLA2, SUMO3, SUPT3H, SUPT5H, SUSD5, SYBU, SYNPO, SYT2, SYT3, SZT2, TADA3, TAF13, TAFA1, TAMALIN, TANGO2, TAPT1, TBC1D9B, TBCEL, TBK1, TCEAL8, TCP1, TCTN2, TEAD1, TECPR2, TFDP1, TGFBR3L, TIPE3, TLCD4, TLCD5, TLR3, TM2D3, TMA16, TMED10, TMED3, TMEM151B, TMEM167B, TMEM178B, TMEM229B, TMEM278, TMEM68, TMEM9B, TMT1A, TMX3, TNIK, TNKS, TOMM20, TOP1, TPCN1, TPRG1L, TRA2A, TRAK1, TRANK1, TRAPPC1, TRAPPC6B, TRIM33, TRIM36, TRIP12, TRMT9B, TRNP1, TSHZ1, TSPAN3, TSPYL1, TSPYL2, TSSC4, UBAP1L, UBE2F, UBE2V2, UBE2Z, UBL5, UBXN4, UGP2, UNC13B, USF3, USP7, VAT1L, VCPIP1, VDAC2, VPS11, VPS13A, VPS26B, VSTM2A, WDHD1, WDR25, WDR26, WDR43, WDR5, WDR6, WDR90, WIPI2, XPO5, XPO6, XRCC6, YEATS2, YPEL2, YWHAQ, ZBED6, ZBTB10, ZBTB18, ZBTB22, ZBTB4, ZBTB44, ZBTB5, ZBTB7A, ZCCHC24, ZDHHC18, ZDHHC9, ZEB2, ZFTA, ZFYVE1, ZFYVE27, ZMYM1, ZNF121, ZNF148, ZNF24, ZNF253, ZNF254, ZNF292, ZNF3, ZNF41, ZNF439, ZNF460, ZNF518A, ZNF529, ZNF546, ZNF565, ZNF568, ZNF570, ZNF572, ZNF585A, ZNF592, ZNF596, ZNF623, ZNF664, ZNF689, ZNF749, ZNF768, ZNF780A, ZNF791, ZNF808, ZNF835, ZNF836, ZNF853, ZNF892, ZXDA

Column: aau4139_Table_S2.xlsx-CMCFinalOut-Unnamed_79
Caption: Table S2
Genes (640): ABHD2, ACADSB, ADAMTS3, ADAMTSL1, ADGRV1, AFF1, AIFM3, AJAP1, AKAP13, ALDH4A1, ALDH7A1, AMN1, ANAPC2, ANKFY1, ANKLE2, ANKRD28, ANKRD46, ANO5, AP1AR, AP1G2, APLF, APOL6, ARHGAP12, ARHGDIG, ARIH2, ARK2N, ARL10, ARL2, ARMCX6, ARNT2, ARPC1A, ASPDH, ASPH, ATG7, ATL1, ATL3, ATOH8, ATP2B2, ATP6V1C1, ATP6V1G2, ATR, ATXN1L, AZIN1, B4GAT1, BASP1, BCAP31, BCLAF3, BDH1, BEND5, BEX3, BEX5, BMPR2, BOLA3, BRD10, BTD, BTF3, C14orf119, C1QTNF4, C1orf115, C2orf68, C4orf46, C6orf120, CA4, CACNB3, CACNB4, CALM1, CAMK1, CAVIN1, CC2D1B, CCBE1, CCDC28B, CCK, CCM2, CCNG2, CCNL1, CCNL2, CCR1, CD2BP2, CD34, CD47, CDC123, CDC26, CDC42SE1, CDK5R1, CELF1, CEMIP2, CEND1, CEP43, CEP63, CERCAM, CERS6, CHAMP1, CHD3, CHD7, CHD9, CHM, CIBAR1, CIMAP3, CKS1B, CLTB, CMTM4, CNIH2, COA7, COG1, COG8, COPRS, COPS2, COX11, COX8A, COXFA4, CPT2, CPTP, CREBRF, CRK, CRYZL1, CSNK1G1, CSTB, CTNND1, CTXN3, CWC15, CYB561D1, CYC1, DCAF12, DCC, DCK, DCLRE1A, DCTN1, DCTN4, DEDD2, DENND11, DENND5A, DENND5B, DGKI, DNAH14, DNAJB14, DNAJC7, DOCK1, DRAP1, DYNLT2B, EBP, EEIG2, EHMT2, EI24, EIF1AD, EIF4E1B, EIF4ENIF1, ELAVL3, EMB, EMILIN3, EMSY, EPHB1, ERCC6L2, ERMAP, ESRRG, EWSR1, EYA3, FABP6, FAIM2, FAM131A, FAM161A, FAM20C, FAM3C, FAM53B, FEM1B, FIS1, FMNL1, FMNL3, FOXJ3, FREM3, FZD8, GABRB1, GABRB3, GALNTL6, GATD1, GBA1, GEM, GFM1, GHITM, GM2A, GMPS, GNG2, GNL1, GOLM2, GPHN, GPR158, GPR176, GPR19, GPR22, GPR88, GPRIN3, GPSM1, GRIN2A, GRK2, GRM3, GRPEL2, GSN, GSPT2, GSTM1, GSTM2, GTF2H4, GTF3C6, GXYLT2, GYG1, H1-10, H2AC20, H2BC12, H3C4, HACD2, HDHD2, HEXIM1, HEY1, HINT1, HMGN1, HNRNPAB, HNRNPF, HNRNPLL, HS2ST1, HSBP1L1, HSD17B11, HSPA1B, HSPA4, HYI, HYOU1, IARS1, IGIP, IGSF1, IGSF8, ILK, ING5, INSIG1, IQCJ, JAKMIP2, JAM2, JPT1, KCMF1, KCND2, KCNIP4, KCNK3, KCNQ3, KCNV1, KCTD18, KCTD6, KCTD7, KIAA0232, KIF5C, KIFBP, KLHDC10, KLHDC2, KLHL9, KMT5A, KREMEN1, LAGE3, LAMB3, LAMP1, LASP1NB, LCMT1, LCORL, LDLRAD4, LEO1, LGR4, LHFPL6, LILRB4, LINGO2, LMBRD2, LMNB2, LOXHD1, LPL, LRBA, LRRC57, LRRC58, LSM14A, LSM2, LTN1, LUZP1, LYNX1, LYPD6, LYRM7, MACROD2, MAD2L1BP, MAFG, MAGEF1, MAGI2, MAP9, MAPK11, MARCHF6, MARCKSL1, MATCAP2, MCRIP1, MCRS1, METTL15, METTL9, MEX3C, MFN1, MFSD6, MGAT4B, MIGA1, MLLT11, MOG, MRPL20, MRPL57, MRPS6, MSX1, MTM1, MTX3, MYL6B, MYO15B, MYT1L, NAA38, NANP, NAP1L5, NBR1, NCKAP5, NDUFA12, NDUFA6, NDUFA7, NDUFAF3, NDUFV1, NELL2, NEMP2, NEUROD2, NHSL3, NICOL1, NIF3L1, NKIRAS1, NKRF, NLGN1, NME2, NOP9, NOTCH2, NPM1, NQO1, NRAS, NRG1, NRXN1, NSD1, NUDT11, NUDT16, NUDT21, NUDT9, NWD2, NXPH3, OAZ2, OPCML, ORAI2, OSTC, PABPC5, PAK2, PARM1, PCBP2, PCDHGC3, PCGF5, PCNX3, PCSK1, PDCD6IP, PDE4DIP, PDP2, PEA15, PER1, PET117, PISD, PITPNA, PLCB1, PLCXD2, PLD5, PLEKHF2, PLRG1, PMF1, PNMA2, PNMA3, PNRC2, POLE3, POLR2M, POU3F3, PPA1, PPIP5K1, PPP1R15B, PPP1R3E, PRCD, PRKCE, PRKX, PRPF8, PRR14, PSAP, PSENEN, PSIP1, PSMC2, PSMC3, PSMD1, PSMD12, PSMD2, PTCH1, PTER, PTMA, PTP4A2, PTP4A3, PTPN11, PTPRJ, QTRT1, R3HDM2, RAB39A, RABL6, RACK1, RALB, RALGAPB, RAP2B, RBM10, RBM12B, RBMX, RDH14, RELN, RER1, RETREG3, RGS7, RHNO1, RIMOC1, RMP64, RNF150, RNF181, RNF220, RNF41, RNF5, ROBO2, RPL14, RPL38, RPN1, RPP25L, RPS21, RTL10, RTTN, RUNDC1, RUVBL1, S1PR5, SACM1L, SAMD4B, SANBR, SAP18, SATB1, SCAMP5, SCG2, SCN3B, SCUBE2, SEC24C, SEC31A, SELENOF, SELENON, SEMA6B, SENP2, SENP3, SERTAD2, SETD3, SGPP2, SGTB, SH3RF3, SHISA7, SIK2, SIK3, SIRAL1, SIRPA, SKIDA1, SLC35B2, SLC35F1, SLC35F6, SLC37A3, SLC38A11, SLC39A3, SLC3A2, SLC4A1AP, SLC4A2, SLC61A1, SLC9A6, SLCO1C1, SLITRK1, SLITRK2, SLITRK5, SMAD2, SMC5, SMIM29, SND1, SNRNP48, SNTB1, SOCS4, SOWAHA, SPTBN4, SRC, SREBF2, SRP72, SRSF6, STIP1, STK36, STT3B, SUMO2, SUPT5H, SURF4, SYBU, TADA2B, TADA3, TAFA1, TAFA2, TAPT1, TBC1D5, TBCD, TBL1XR1, TCEAL7, TCEAL9, TCHP, TEAD1, TERF2IP, TFDP1, TGOLN2, THOP1, THTPA, TIAM1, TLE1, TLN2, TMA16, TMBIM6, TMC6, TMED3, TMEM120A, TMEM121B, TMEM151B, TMEM203, TMEM220, TMEM237, TMEM250, TMEM41A, TMEM9B, TMX2, TNFRSF25, TOMM20, TOMM40L, TOMM5, TOMM70, TOP1, TOR1AIP2, TOX, TP53I11, TPP1, TRABD2A, TRANK1, TRAPPC4, TRIM13, TRIM36, TRIM69, TRIP12, TRUB2, TSC22D3, TSPAN33, TSPYL2, TSPYL4, TTC23L, TTC39B, TTLL3, TUB, TUBB2A, TUBB4B, TVP23B, UBAP1, UBAP1L, UBE2E3, UBE2H, UBE2N, UBE2QL1, UBE2V2, UBE2Z, UBL5, UBQLN4, UBTD2, UBXN7, UNC119B, UQCRFS1, URM1, USP9X, UTP11, VAMP2, VCP, VDAC1, VDAC2, VIRMA, VPS33B, VPS37D, VPS45, VSNL1, VSTM2A, VSTM2B, WASF2, WDCP, WDR73, WDR82, WIF1, WSB2, XPOT, XTBD1, YTHDF3, YWHAZ, ZBED6, ZBTB18, ZBTB22, ZBTB33, ZBTB4, ZBTB41, ZCCHC17, ZDHHC17, ZDHHC22, ZDHHC3, ZFP3, ZFP41, ZFYVE9, ZGPAT, ZNF138, ZNF143, ZNF189, ZNF281, ZNF30, ZNF394, ZNF398, ZNF420, ZNF426, ZNF469, ZNF512B, ZNF519, ZNF561, ZNF562, ZNF565, ZNF573, ZNF585A, ZNF627, ZNF655, ZNF662, ZNF699, ZNF721, ZNF791, ZNF793, ZNF805, ZNF829, ZNF84, ZNF853, ZNF875, ZNHIT2, ZXDA

Column: aau4139_Table_S2.xlsx-CMCFinalOut-Unnamed_81
Caption: Table S2
Genes (595): ABCF1, ABHD3, ACADSB, ADCY1, ADCY5, ADIPOR1, ADO, AFF2, AFG2A, AGPAT1, AGRN, AIFM3, AKIP1, AMFR, AMIGO1, ANAPC7, ANKLE2, ANKRD46, ANO6, AP1G2, AP3S1, AP5Z1, APOD, APOLD1, AQP4, ARF4, ARHGAP25, ARHGAP39, ARHGEF25, ARLN, ASB8, ASXL1, ATF6B, ATP13A2, ATP5MF, ATP5MG, ATP6AP2, ATP6V0C, ATXN1L, ATXN2, ATXN7L3B, B3GNT5, BAG5, BBIP1, BCAP31, BEX5, BLOC1S2, BMERB1, BRWD1, BSG, C10orf90, C12orf76, C14orf119, C19orf81, C3orf38, C3orf80, C4orf54, C6orf120, CADM1, CALHM1, CALM1, CAMTA1, CAPZA2, CCDC184, CCDC7, CCDC85C, CCK, CCNL1, CD109, CD2BP2, CD47, CDC123, CDC42BPB, CEBPD, CENATAC, CEP295NL, CFAP36, CFAP44, CFL1, CHD1, CHD7, CHML, CHRNB2, CIPC, CKB, CLCN5, CLEC14A, CLIC1, CLPX, CMIP, CMPK1, CMTR2, CNEP1R1, CNOT12, CNTNAP2, COG1, COG8, COL15A1, COL27A1, COL3A1, COMMD3, COPB1, COPRS, COPS8, CPTP, CREG1, CSNK2B, CTNND1, CTXN3, CYB561D1, CYCS, CYGB, CYP4X1, DAZAP2, DCAF16, DDB1, DDN, DDX10, DDX23, DDX3X, DENND11, DHX36, DHX9, DMTN, DMXL1, DNAI4, DPH3, DPP4, DTYMK, DUSP23, DUSP8, EFNA5, EHMT2, EIF4E, EIF4EBP2, EIF4ENIF1, EIF5A2, ELAVL3, EME2, EML5, ENTPD4, ENTPD6, EPHA10, EPHX4, EVL, EXOSC10, EXTL2, FADS3, FAM43B, FAT4, FICD, FKBP2, FNDC5, FNIP1, FZD8, GABRA5, GADD45GIP1, GAN, GAP43, GCNT4, GDI1, GFPT1, GGPS1, GJD2, GNG10, GNG2, GOLGA8B, GOLM2, GPAT4, GPR162, GPR173, GPR176, GPR3, GPX3, GRIA1, GRIN1, GRIN2A, GRK6, GRM1, GRSF1, GTF2E2, GTF3C4, GTF3C6, H1-0, H1-10, H2AC20, H2AZ1, H4C3, HDGFL2, HECTD4, HELZ, HMGN2, HMGN5, HNRNPA0, HNRNPAB, HNRNPF, HNRNPLL, HOPX, HRH1, HSPA13, HTR1F, IARS1, ICE1, ID4, IFFO2, IFNAR1, IGF1R, IL1RAPL2, IMPDH2, INAFM1, INF2, INSYN2A, IQCK, IRAK1, IRF2BP1, ISCA2, ITGA1, IWS1, JAGN1, JRK, KANSL2, KAT7, KBTBD2, KCNA2, KCND3, KCNH7, KCNIP4, KCNJ11, KCNMA1, KCNV1, KCTD6, KCTD8, KIAA0232, KIAA1143, KIF5B, KIF5C, KIFBP, KLF13, KLHL11, KLHL15, KLHL9, KPNA4, LAMP1, LCLAT1, LCMT1, LCOR, LDB2, LENG8, LIN9, LMTK1, LRRC49, LRRN3, LSM11, LTN1, LURAP1, MAF1, MAGED1, MAGEH1, MAP4K2, MAP7D2, MAP9, MARF1, MARS2, MBD5, MBP, MCFD2, MCRS1, MDM4, MECP2, MED12, MED19, METTL15, MEX3C, MFAP3L, MGAT4C, MICOS10, MIER1, MIF, MLLT11, MOSMO, MRAP2, MRPL42, MRPL46, MRPL54, MRPS23, MRPS6, MSANTD4, MSRB3, MT1E, MZT1, NAA20, NAPEPLD, NDUFA12, NDUFA7, NDUFB1, NDUFV1, NELL2, NHLRC2, NIPSNAP3B, NKRF, NMT2, NNMT, NOC3L, NOVA1, NR3C2, NRIP1, NUDT9, NXPH3, ODR4, OS9, OST4, OTUD1, P4HTM, PABIR1, PACS2, PAIP1, PAQR3, PAQR8, PARVA, PATL1, PCBD1, PCBP2, PCCA, PCDHGC3, PCDHGC4, PCGF5, PCLO, PDCD6, PDE4DIP, PDGFA, PDHB, PDIK1L, PEA15, PEG10, PEX2, PEX26, PGBD5, PGGT1B, PGM2L1, PHB2, PHYHIP, PIK3CD, PIP4P1, PJA1, PKIG, PLEKHA7, PLEKHF2, PLEKHM3, PLEKHO2, PNMA3, PNMA8A, POLR2A, POU3F3, PPFIA3, PPIH, PPM1K, PPP1CC, PPP2R2D, PPTC7, PRDX2, PRDX3, PRKAG1, PRKCSH, PRKN, PRKRA, PRPF39, PSAP, PSMD1, PSMD12, PTCD3, PTDSS1, PTMA, PTMS, PTRHD1, PTTG1IP, PURG, PUS1, PWWP2A, PXK, PXYLP1, QTRT1, R3HDM2, RAB1A, RAB1B, RAB33B, RABGAP1L, RALGAPB, RALGPS1, RAN, RAP2B, RASA3, RASGEF1A, RBM11, RCC1, RFX7, RGMB, RHBDD1, RHOBTB3, RIMS2, RIN1, RNPS1, RPE, RPL14, RPL26, RPL27A, RPRML, RPS27, RPS6KL1, RTN4RL2, RUNDC1, RUSC1, RXFP1, RXRA, SACM1L, SAE1, SAMD12, SAMTOR, SAP30L, SAR1B, SCAF8, SCAMP5, SCAND3, SCN5A, SDAD1, SDC3, SDHD, SELENOF, SELENOP, SELENOT, SEMA6B, SEPTIN9, SERTM1, SF1, SFI1, SH2D1B, SH3BGR, SIPA1L1, SLC16A14, SLC18A2, SLC35A1, SLC38A11, SLC38A2, SLC39A10, SLC39A13, SLC5A3, SLC60A1, SLC9A6, SLIT2, SLX4, SMIM10L2A, SMIM15, SMIM18, SMU1, SND1, SNTB2, SNX22, SOCS4, SOCS5, SPATA13, SPRY1, SPRYD3, SPTBN2, SQSTM1, SRP72, SRSF10, SS18L1, SSC5D, STAT4, STIM1, SUPT5H, SVOP, SYCP2, SYT3, TAF3, TAFA5, TALDO1, TCEAL3, TCEAL7, TFCP2, THAP11, THOP1, THY1, TLCD5, TLN2, TMCO1, TMEM130, TMEM158, TMEM161B, TMEM170B, TMEM183A, TMEM256, TMEM70, TMPPE, TMSB4X, TMX2, TNFRSF25, TNKS, TOB2, TOPORS, TP53I11, TPCN1, TPRN, TRANK1, TRAPPC11, TRIM27, TRIP12, TRMT10C, TRMT112, TRRAP, TSHZ2, TSPAN7, TSPYL1, TSPYL2, TTC9C, TUFM, UBAP1, UBB, UBE2H, UBE2N, UBE2V2, UBQLN4, UBR1, UBXN10, UBXN7, UCK2, UGP2, UNC13B, URM1, USP24, USP32, USP38, USP51, USP7, UTP14A, VBP1, VCPIP1, VDAC2, VEGFB, VPS28, VPS72, WDFY2, WDR17, WNK2, WSCD1, XPO6, XPOT, XRCC6, XTBD1, YTHDF2, ZBTB18, ZBTB33, ZBTB40, ZBTB44, ZC3H12C, ZDBF2, ZDHHC22, ZDHHC4, ZFAND2A, ZHX2, ZHX3, ZMAT2, ZNF134, ZNF136, ZNF143, ZNF148, ZNF225, ZNF235, ZNF248, ZNF250, ZNF254, ZNF260, ZNF33A, ZNF358, ZNF395, ZNF398, ZNF43, ZNF441, ZNF470, ZNF486, ZNF529, ZNF562, ZNF566, ZNF567, ZNF570, ZNF571, ZNF619, ZNF622, ZNF624, ZNF704, ZNF71, ZNF736, ZNF804B, ZNF830, ZNF845, ZNF853

Column: aau4139_Table_S2.xlsx-CMCFinalOut-Unnamed_83
Caption: Table S2
Genes (537): ACSL6, ADAM9, ADCY1, ADCY6, ADO, AGFG1, AGPAT1, ALDH4A1, ALDH7A1, ALG14, AMER2, ANKLE2, ANKS1B, ANO10, AOPEP, AP3M1, APLN, APOO, APRT, ARF4, ARFGAP3, ARHGDIG, ARHGEF40, ARIH2, ARL6IP1, ARMCX6, ASB8, ASPNAT, ATG7, ATMIN, ATP2A2, ATP5F1A, ATP6V1G2, ATR, AXL, B3GALT6, B4GALNT4, BABAM2, BACE2, BAG5, BAP1, BBLN, BCL2L1, BMI1, BORCS8, BPGM, BPTF, BRK1, BRPF1, BSN, C10orf105, C11orf87, C18orf32, C1QTNF4, C1orf52, C2CD2, C2CD4C, C2orf69, C2orf72, C3orf70, C3orf80, C6orf47, CA10, CALB2, CAMK2D, CAVIN1, CCBE1, CCDC14, CCDC66, CCNL1, CCNL2, CDC42SE2, CDS1, CEBPD, CELF5, CES4A, CFAP298, CFAP44, CHAMP1, CHCHD7, CHP1, CHST1, CHST2, CHST6, CKAP5, CKMT1B, CLIC2, CNOT7, CNST, CNTN2, CNTNAP5, COG5, COL22A1, COMMD6, COPB2, COPRS, COQ3, COX5A, CPLANE1, CPSF2, CPSF4, CPSF7, CTNNBIP1, CUX1, CXXC4, CYB561D1, CYRIA, CYS1, CYYR1, DCAF12, DCAF12L2, DCPH1, DCTN1, DCTN2, DDX3X, DDX42, DENND6A, DIPK1A, DIPK2A, DPF3, DTX3, DYNC2H1, EGLN2, EID2, EIF3C, ELP6, EMC10, ENTPD5, ENTPD7, EPHX1, EPHX4, EPS8, FAAP100, FAF1, FAM131B, FAM163B, FAM168B, FAM171B, FAM204A, FAM20C, FAM217B, FAM228B, FAN1, FAR1, FARSA, FBXO34, FCHO1, FES, FFAR4, FIS1, FKBP2, FLRT2, FMNL3, FRRS1L, GABBR1, GABRA5, GALK2, GALNT9, GASK1B, GCC1, GCNT1, GET1, GET3, GFM2, GFPT1, GMFB, GMPS, GNG12, GNG7, GNL1, GNS, GPAT4, GPR137C, GPR158, GPRIN1, GRIK1, GRIK2, GUCD1, H2AC21, H2AZ1, H4C3, HAUS6, HDGF, HECTD4, HELZ, HEPACAM, HHIPL1, HMGN4, HNRNPK, HS3ST4, IARS1, IDH2, IFFO2, IFITM10, INO80E, INSR, INSYN2A, IRGQ, JAG2, JRKL, KCNA4, KCNB1, KCNJ12, KCNK9, KCNQ3, KIAA1671, KLHL28, KLHL9, KRTCAP2, L3MBTL1, LAMB3, LCA5, LCMT1, LCOR, LCORL, LETM1, LIMD1, LIMS1, LMTK2, LRFN4, LRFN5, LRP1B, LRRC10B, LRRC75A, LRRC8B, LRRTM3, LRRTM4, LSM14A, LTBP3, LUZP1, LUZP2, LYRM7, MAFG, MAGEH1, MAP3K2, MAP4K2, MAP7D2, MAPK1IP1L, MAPKBP1, MARCHF5, MARCKSL1, MAT2A, MATCAP2, MBD5, MCMBP, MCTS1, MED14, MERTK, MICOS10, MICU2, MICU3, MIER1, MIMS1, MOCS2, MPPED1, MRFAP1, MRPL52, MRPS11, MRPS22, MTA1, MYL3, MYL6B, MZT1, NACC1, NAP1L1, NAP1L2, NBEA, NCOR2, NCR3LG1, NDUFA9, NEGR1, NEURL4, NFATC2IP, NIPSNAP1, NOL4L, NR2F6, NRBP2, NRG3, NRIP1, NUDT11, NXPH3, OGA, OGDHL, OLFML2A, OST4, OTUD1, PA2G4, PAFAH1B2, PAQR9, PATL1, PCBD1, PCBP2, PCDHGB6, PCLO, PCSK6, PDCD6, PDE4B, PDE7B, PDF, PDHB, PDIA3, PDZD8, PEAK1, PET100, PGAP1, PGBD4, PGBD5, PHB1, PHLDA3, PHYHIPL, PJA1, PLEKHM3, PLPP3, PMPCA, PNMA2, PNMA3, PNMA5, PNMA8B, PNRC1, POLR2M, POLR3C, POMK, POU2F1, POU6F1, PPARA, PPIA, PPM1K, PPME1, PPP1CB, PPP1R11, PPP1R14C, PPP1R15B, PPP1R3E, PPP2R1B, PPP3R1, PRKCB, PRKDC, PRKN, PRNP, PRRC1, PSMC3, PSMD12, PSME3IP1, PTP4A2, PURG, PXYLP1, RABEP2, RAD54B, RAPGEF5, RASA3, RBM10, RBM12B, RBPJ, RCC1, RGL2, RHBDL3, RLIM, RNF103, RPF2, RPL39, RPL4, RPSA, RTL10, RTL8B, RUVBL1, RUVBL2, RYR2, SAMD8, SATB1, SBK1, SCN3B, SCN8A, SCO1, SCOC, SEC11C, SEC31A, SELENOF, SELENOW, SEMA4B, SESTD1, SF3B4, SFI1, SGMS1, SGTB, SH3BGR, SHISA6, SHISA9, SHPRH, SIK2, SKA2, SLC12A6, SLC25A25, SLC26A11, SLC38A11, SLC48A1, SLC71A1, SLC9A6, SLC9B2, SLITRK4, SMAD2, SMG8, SMIM10L2A, SMIM29, SMURF1, SMYD3, SND1, SNRPC, SOCS3, SOHLH1, SOWAHB, SP1, SPATA13, SPNS2, SPTBN4, SRGAP3, SRSF10, STAT2, STAT5B, STIM1, STK38L, STT3B, STUM, STYX, SUMO2, SUSD5, SVIP, SVOP, SYN2, SYNM, SYNPO, TAF13, TALDO1, TAPT1, TBL1XR1, TCEAL5, TCTN1, TECPR1, TERF2IP, THY1, TLE1, TMED10, TMED3, TMEM126A, TMEM130, TMEM151B, TMEM167A, TMEM178B, TMEM183A, TMEM201, TMEM222, TMEM240, TMEM259, TMEM64, TMEM65, TMEM69, TMEM70, TONSL, TOR1AIP1, TOR1AIP2, TRAK1, TRAPPC10, TRAPPC5, TSN, TSPYL2, TTC39B, TTC7B, TTYH1, TUBA8, TUBB, TYSND1, UBALD2, UBE2J1, UBL5, UBQLN2, UBR1, UBXN6, UMAD1, UNC13B, UQCRFS1, URM1, USP16, USP7, UTP14C, VDAC1, VKORC1, VMA21, VPS13A, VPS28, VSTM2B, VXN, WASF3, WDR19, XRCC6, YJEFN3, ZBED5, ZBED8L, ZBTB18, ZBTB21, ZC3H4, ZDHHC13, ZDHHC18, ZDHHC3, ZFAND3, ZFP90, ZFP91, ZHX2, ZHX3, ZKSCAN8, ZNF10, ZNF134, ZNF148, ZNF24, ZNF420, ZNF441, ZNF460, ZNF487, ZNF512, ZNF512B, ZNF540, ZNF565, ZNF567, ZNF585B, ZNF606, ZNF627, ZNF655, ZNF674, ZNF675, ZNF678, ZNF681, ZNF704, ZNF74, ZNF780A, ZNF804B, ZNF844, ZNF853, ZNF892, ZSCAN30

Column: aau4139_Table_S2.xlsx-CMCFinalOut-Unnamed_85
Caption: Table S2
Genes (514): AAMP, AASDHPPT, ABCB8, ADA, ADGRG1, ADGRL4, ADH1B, ADO, AFAP1, AFF1, AIFM3, AKAP6, AKIP1, ALCAM, ALDH1A3, ALDOA, ANKRD13D, AP2M1, AP5Z1, APEH, APOL6, AQP4, ARAP1, ARF4, ARHGEF25, ARL10, ARL4D, ARL6IP1, ARPC4, ATG7, ATL3, ATP5PD, ATP5PO, ATP6AP2, ATP6V1C1, ATXN1L, B3GALT1, BANP, BASP1, BAZ1A, BEGAIN, BEND4, BEX3, BLCAP, BLOC1S2, BMERB1, BMI1, BMPR2, BOK, BRI3BP, BSG, BTBD8, BTBD9, BTD, C12orf76, C3orf38, CADM1, CADM2, CALM1, CAMKV, CAMTA1, CAPZA2, CASK, CBX6, CCDC43, CCDC89, CCK, CCNL2, CD2BP2, CDC42SE1, CDR2, CEP290, CFAP90, CFAP97, CHD3, CHM, CHRNB1, CHRNB2, CKAP5, CLMP, CNIH2, CNP, CORO6, CORT, COXFA4, CPNE8, CRIP2, CRPPA, CSRNP3, CTNND2, CX3CR1, CXXC5, CYB561D1, CYBC1, CYP4X1, DAPK3, DAZAP2, DBI, DCTN5, DCTPP1, DCUN1D3, DDAH2, DDB1, DDOST, DDX21, DDX39B, DENND5A, DIPK2A, DLGAP2, DOK6, DPP4, DPYSL5, ECI2, EEF1A1, EGLN2, EHMT2, EID1, ELFN1, ENTPD5, ENTREP3, EOLA2, EPHX4, ERG28, ETNK2, EWSR1, EXTL1, FAAP100, FAM162B, FAM163B, FAM181B, FAM204A, FAM217B, FASTKD4, FGD6, FIS1, FJX1, FMNL2, FOCAD, FOXN2, FPR1, FRRS1L, FUCA1, GABRA5, GABRB2, GABRG1, GADD45GIP1, GALNTL6, GBA1, GDI1, GK5, GLOD4, GLTPD2, GMFB, GNG2, GNG4, GNL1, GOLGA2, GOLM2, GPX3, GRINA, GRM3, GTF2A1, GTF2E2, GTF3C6, HAX1, HDGFL2, HELZ, HMGB1, HNRNPA0, HNRNPAB, HR, HS3ST5, HSD11B1L, HSPA1B, HYCC2, IER2, IFT172, IFTAP, IGFBP6, IMPDH2, INF2, IRF2BP2, JAKMIP2, JRK, KATNBL1, KCNA4, KCNIP4, KCNV2, KCTD13, KCTD7, KIAA0825, KIAA1143, KIAA1586, KIF19, KLF11, KLF13, KLHL11, KLHL25, LACC1, LCMT1, LDLRAD4, LHFPL3, LMBRD1, LOC124900286, LPL, LRATD1, LRRC49, LRRTM4, LSM1, LSM12, LUZP2, LYNX1, MACIR, MAFB, MAGED1, MAGEH1, MALT1, MAML2, MAP1B, MAP3K5, MAP6D1, MAPK11, MARCHF6, MCMBP, MCTS1, MDM4, MEX3C, MFSD8, MICU3, MID1IP1, MINDY3, MLLT11, MOAP1, MORN4, MRPL33, MRPL54, MRPS6, MSI2, MSRA, MTOR, MVB12B, MYADM, MYBPC1, MYL6B, MZT1, NACC1, NANP, NAPEPLD, NBR1, NDUFA13, NDUFAF3, NDUFB6, NDUFV1, NELFB, NELL1, NHLRC2, NKAIN2, NLGN3, NOC2L, NQO1, NR2F1, NRG3, NRGN, NUDT21, NXPH3, OGA, OGDHL, ORAI2, ORC5, OSER1, OTOS, OXSR1, PA2G4, PACSIN3, PAK2, PANK1, PBXIP1, PCBP2, PCDH9, PCDHGC4, PCP4, PCP4L1, PDE2A, PDE3A, PDIA2, PELI1, PET117, PEX19, PGAP1, PGBD2, PHYHIPL, PI4KA, PLCB1, PLXDC1, PLXNB3, POLR2A, POMK, PPARA, PPME1, PPP1R18, PPP1R3E, PRR13, PRXL2C, PSAP, PSIP1, PSMB10, PSMC2, PTCD3, PTK2, PTPN11, PTTG1IP, RAB12, RAB26, RAB31, RAB37, RAD23A, RALYL, RAP1GDS1, RGL1, RHOBTB3, RMND5A, RNASEH1, RND1, RNF103, RNF139, RNF157, RNF169, RNF214, RNF26, RNPC3, RNPS1, RPL36A, RPL41, RPLP2, RPRML, RPS21, RPS3, RPS6KC1, RSL1D1, RTL1, RTP5, RUFY1, RUNDC1, RXRA, SART1, SATB1, SCAI, SCAMP5, SCAND3, SCG2, SDC2, SDHD, SELENOM, SELENOP, SEPTIN5, SEPTIN8, SERTAD2, SETD3, SF3B3, SFI1, SFXN1, SHANK1, SIAH2, SIPA1L1, SIRPA, SLC16A14, SLC16A9, SLC22A10, SLC25A46, SLC35A4, SLC35F6, SLC61A1, SLC9A6, SMIM10L2B, SMIM20, SMIM29, SMIM43, SMURF1, SNAPC4, SNCG, SNN, SNRNP200, SNX30, SON, SOWAHA, STAT3, STK17A, STYX, SUMO3, SUPT4H1, SYNE3, SYT12, TAB3, TADA3, TAF13, TAFA1, TAFA5, TALDO1, TAPBP, TAPT1, TCEAL3, TCEAL9, TCF4, TCHP, TDRD7, TECPR2, TEF, TGFBR3L, THAP2, TIAL1, TIMM23B, TM2D2, TMA16, TMED10, TMED9, TMEM100, TMEM107, TMEM178B, TMEM183A, TMEM200A, TMEM200C, TMEM233, TMEM250, TMEM256, TMEM278, TMEM41A, TMLHE, TMSB15B, TMSB4X, TMT1A, TMTC2, TMX2, TNFRSF25, TOGARAM1, TOR3A, TPP2, TRAPPC10, TRAPPC2, TRAPPC4, TRAPPC6B, TRIM46, TRIM52, TRMT112, TRMT9B, TRPM2, TRRAP, TSC22D4, TSN, TSPYL2, TTYH1, UBE2E1, UBE2F, UBE2V2, UBL5, UCHL1, UQCRH, USP38, USP7, UTP14A, VAT1L, VPS52, VWA1, VWA7, VXN, WDFY3, WDR73, XKR4, XPOT, XRCC6, YOD1, YWHAB, ZBED1, ZBTB14, ZBTB18, ZBTB2, ZBTB20, ZBTB21, ZBTB38, ZBTB41, ZBTB5, ZDHHC17, ZDHHC23, ZFAND3, ZFP1, ZFP91, ZHX1, ZKSCAN5, ZNF10, ZNF143, ZNF254, ZNF26, ZNF329, ZNF33A, ZNF420, ZNF433, ZNF493, ZNF512, ZNF512B, ZNF546, ZNF585B, ZNF587, ZNF592, ZNF627, ZNF652, ZNF662, ZNF664, ZNF703, ZNF791, ZNF853, ZNF879, ZSWIM1, ZSWIM8, ZXDA, ZXDB

Column: aau4139_Table_S2.xlsx-CMCFinalOut-Unnamed_87
Caption: Table S2
Genes (448): ABCE1, ACBD4, ACSS1, ADAM10, ADSL, AFAP1, AGFG1, AIDA, ALDH4A1, AMER2, ANGPTL4, ANKRD34B, ANKZF1, ANXA6, AP2M1, ARF4, ARHGEF28, ARHGEF37, ARL10, ARL2, ARL4C, ARMC3, ASPDH, ASPHD1, ASTN1, ATCAY, ATF7IP, ATG7, ATP5MF, ATXN1L, B3GNT2, BCL2, BCR, BDNF, BLCAP, BLOC1S5, BOK, BORCS6, BPNT1, BTD, C1QB, C1orf115, C2orf80, C6orf120, C6orf136, CALHM1, CAPZA2, CCDC112, CCDC66, CCDC85C, CCPG1, CCT3, CD2AP, CD2BP2, CDC42SE2, CEBPZOS, CEP97, CHCHD10, CHCHD7, CHD3, CHM, CHP1, CHRNB1, CIMAP3, CITED2, CLMP, CMTR2, CNOT7, COL24A1, COL5A2, COPS3, COPS8, CPLANE1, CRACDL, CREB3L2, CRK, CSGALNACT2, CSMD1, CSNK1G3, CTBP1, DACT3, DCC, DCLK1, DCTN2, DCTPP1, DDB1, DDN, DDX3X, DENND11, DENND4B, DHX36, DIPK1C, DNAJC18, DNAJC19, DOCK5, DOK6, DPP4, DPYD, DRAP1, DRG1, DZIP3, EIF4A1, ELAVL4, EME2, EOLA1, ERICH3, ERVMER34-1, ETV5, EVL, EXTL1, F8, FAAP100, FAM169A, FAM229B, FASTKD5, FAT4, FBXO17, FBXO45, FDX2, FEM1B, FES, FIBP, FIGN, FOXJ3, FSTL5, GALT, GAPVD1, GATAD2B, GDI1, GET3, GGTA1, GIMAP1, GKAP1, GMPS, GNG2, GNL1, GPC6, GPR137C, GPR21, GPR37L1, GRIN3A, GRK2, GSTK1, GTF2A1, GTF2F2, GTF3C6, H2BC21, HELZ, HENMT1, HES4, HES6, HHIPL1, HIGD1A, HK1, HMGN2, HNRNPH1, HRH1, HS3ST4, HS6ST2, HSF1, HTR1A, IARS1, IER2, IFT122, IGF2R, IGFBP6, IMP3, INAFM2, INO80E, IPO7, IRAK1, JAG2, KBTBD2, KCNJ11, KCNJ12, KCNK12, KCNK9, KCNT2, KCNV1, KCTD16, KCTD6, KIAA0232, KIAA0825, KIAA1671, KIFBP, KLHDC2, KLHL26, KPNA2, KRT222, LAGE3, LDLRAD4, LHFPL6, LMTK1, LMTK2, LNP1, LRRC10B, LRRC75A, LRRTM2, LSM1, LSM12, LSM14A, MACIR, MAFK, MAGEF1, MAP1A, MAP3K11, MAPT, MCFD2, MCTS1, MDM4, MECP2, MFAP3L, MIER1, MIGA1, MOAP1, MOB2, MPHOSPH8, MRFAP1L1, MRPL33, MRPS11, MT1X, MTHFR, MYL6B, MYT1L, MZT1, NANP, NCOR2, NDEL1, NDUFA7, NDUFAF3, NDUFB10, NDUFS5, NECAP2, NET1, NETO2, NEU1, NEUROD6, NF1, NFKBIL1, NKAIN3, NOLC1, NONO, NPTN, NSG1, NUDT11, NUDT21, NUDT9, NUP62, OBI1, OGA, OPA1, OSBP2, OST4, OVCH1, OXR1, PA2G4, PAFAH1B2, PAM, PCBP1, PDGFA, PEA15, PEF1, PEG10, PELO, PET100, PGAM5, PGAP1, PHB2, PHYHIP, PIERCE1, PISD, PJA2, PLAAT4, PNMA3, PNMA8A, PNRC2, PPA2, PPFIA3, PPIB, PPID, PPME1, PPP1CC, PPP1R14C, PPP1R26, PPP3R1, PPP4R2, PRKD1, PRKDC, PRKRA, PRPF4, PSAP, PSMA1, PSMB7, PSMD13, PSMD2, PTER, PTK2, PTMA, RABL3, RALYL, RAP2B, RBM10, RBM12, RBPJ, RELL1, RELL2, RER1, RHOBTB3, RILPL1, RIMOC1, RNF187, RNF213, RPE, RPL4, RPN1, RPRML, RPSA, RTL5, RTN3, RYR1, S100A16, SAMD9, SCAND1, SCFD2, SCG5, SDAD1, SEC11C, SELENON, SELENOT, SEMA6D, SGSH, SH3BGRL3, SHMT2, SLC15A2, SLC16A3, SLC25A42, SLC25A44, SLC25A6, SLC2A13, SLC35A1, SLC35C1, SLC35F1, SLC39A1, SLC39A10, SLC8A1, SMAD2, SMURF1, SND1, SNTB1, SOCS6, SOWAHA, SP3, SPOCK3, SPTY2D1, SQSTM1, SRGAP1, SSBP3, STT3A, STYX, SULF2, SUMO2, SUMO3, SUSD5, SUZ12, SYNPR, TADA3, TAF9B, TAPT1, TAX1BP3, TBCA, TBK1, TBKBP1, TCAF1, TCEAL8, TCF4, TDRD7, THAP11, TLCD5, TMEM121B, TMEM141, TMEM178B, TMEM179, TMEM235, TMEM43, TOMM20, TOMM70, TPCN1, TPP1, TRIM13, TRIM27, TRIM45, TRIM46, TRMT9B, TRUB1, TSHZ1, TSPYL2, TTC3, TTC9B, TUG1, TXNRD1, UBALD2, UBL5, UBXN6, UBXN7, UEVLD, UNC119B, UNC13B, UQCRFS1, URM1, USP25, USP38, USP39, USP51, UVRAG, VDAC2, VKORC1L1, VPS37D, VSTM2B, WNK3, XKR7, YOD1, ZBED8L, ZBTB34, ZBTB38, ZBTB4, ZBTB7B, ZDHHC17, ZFP91, ZMAT3, ZMAT4, ZNF10, ZNF140, ZNF160, ZNF248, ZNF273, ZNF316, ZNF345, ZNF396, ZNF420, ZNF445, ZNF483, ZNF536, ZNF664, ZNF708, ZNF853, ZNF875, ZSCAN12, ZSCAN26
